Paper: PMC10817375 (part 3 of 4)
Source: Rummagene, which extracts columns of genes from supplementary tables. Genes are given as human symbols even where the study used another organism, and not in the table's order.

Column: aging-16-205363-s002.xlsx-MESO-id
Genes (2074): ABCA10, ABCA8, ABCC9, ABCF1, ABCF3, ABCG4, ABHD12, ABHD16A, ABI3, ABRAXAS1, ACAD11, ACAP1, ACAT2, ACOT4, ACOT9, ACP2, ACSBG1, ACSL5, ACTR3B, ACVR2A, ADA2, ADAM23, ADAM28, ADAM8, ADAMDEC1, ADAMTS10, ADAMTS17, ADAMTSL2, ADAP2, ADCY5, ADD3, ADGRA2, ADGRA3, ADGRB1, ADGRB3, ADGRE1, ADGRE2, ADM, ADPRS, ADRA2B, AEBP1, AEN, AFAP1L1, AGBL3, AGTRAP, AHCYL2, AHRR, AIF1, AIFM2, AIM2, AK9, AKAP11, AKAP19, AKIP1, AKR1A1, AKR1B10, ALG13, ALMS1, ALPK3, AMDHD2, AMHR2, AMOTL1, ANGEL2, ANGPT4, ANGPTL2, ANGPTL3, ANKAR, ANKH, ANKRD13B, ANKRD22, ANKRD23, ANKRD34B, ANKRD37, ANKRD45, ANKRD46, ANKRD50, ANKRD9, ANO1, ANO2, AOAH, AP1B1, AP2M1, AP3M2, APAF1, APEX2, APOBEC3A, APOBEC3D, APOBEC3F, APOBEC3G, APOBEC3H, APOBR, APOC1, APOE, APOL1, APOL2, APOL3, APOL5, APOL6, APPL1, APPL2, AQP2, AQP7, AQP9, AR, ARAF, ARAP2, ARB2A, ARG2, ARHGAP27, ARHGAP30, ARHGAP42, ARHGAP45, ARHGAP9, ARHGDIA, ARHGEF10L, ARHGEF25, ARHGEF7, ARID4B, ARL6, ARMC9, ARPC5L, ASB2, ASCL2, ASIC1, ASL, ASPN, ASXL3, ATF5, ATF7, ATG3, ATL2, ATOX1, ATP1B2, ATP2B3, ATP6V0B, ATP6V0D1, ATP6V1G2, ATP8B2, ATPSCKMT, ATXN2, AVPI1, AVPR1A, B2M, B3GALNT2, B3GALT1, B3GALT4, B3GAT3, B3GNT3, B4GALT6, BAHCC1, BAK1, BATF, BATF2, BATF3, BAZ2B, BBS10, BCAR1, BCAS2, BCAS3, BCL2A1, BCL2L14, BCL7A, BCL7B, BCL9, BCLAF1, BCORL1, BDKRB1, BGN, BHLHE41, BICRAL, BID, BIN2, BIRC3, BLCAP, BMP2K, BMPR1B, BMPR2, BNC2, BRAP, BRD10, BRMS1, BRSK2, BSN, BST2, BTBD6, BTBD8, BTG3, BTK, BTLA, BTN2A1, BTN2A2, BTN3A1, BTN3A2, BTN3A3, BTNL9, C10orf67, C11orf42, C14orf93, C16orf54, C19orf38, C1GALT1C1, C1QA, C1QB, C1QC, C1QTNF2, C1QTNF7, C1QTNF9, C1orf162, C20orf96, C2CD5, C2orf76, C3AR1, C3orf70, C5AR1, C5orf15, C5orf58, CA13, CAB39L, CACNA1D, CACNA1G, CACNA1H, CACNB2, CACNB4, CADPS, CALCOCO2, CALHM6, CARF, CASC3, CASD1, CASKIN2, CASP1, CASP2, CASP3, CASP4, CASP5, CASZ1, CATSPER1, CBX5, CC2D2A, CCDC121, CCDC22, CCDC66, CCDC88B, CCKBR, CCL1, CCL2, CCL3, CCL4, CCL4L2, CCL5, CCL7, CCL8, CCM2, CCNT2, CCR1, CCR2, CCR5, CCR8, CCR9, CCRL2, CD109, CD14, CD163, CD180, CD2, CD200R1, CD22, CD226, CD247, CD27, CD274, CD300A, CD300C, CD300LB, CD300LF, CD300LG, CD38, CD3D, CD3E, CD3G, CD4, CD48, CD5, CD52, CD53, CD5L, CD6, CD68, CD7, CD72, CD74, CD80, CD84, CD86, CD8A, CD8B, CD96, CDC40, CDC42BPA, CDC42EP2, CDHR1, CDHR5, CDK19, CDK3, CDK5R1, CEACAM1, CEP126, CEP162, CEP290, CEP295, CEP68, CEP83, CEP95, CERKL, CFAP184, CFAP206, CFAP44, CFAP74, CFAP91, CFHR3, CGNL1, CHAD, CHGB, CHIC2, CHIT1, CHML, CHST10, CHSY3, CIAPIN1, CIB1, CIITA, CILK1, CIMAP1B, CKMT1A, CKMT1B, CLASP1, CLASP2, CLEC18C, CLEC4D, CLEC4E, CLEC6A, CLEC7A, CLIC1, CLK4, CMPK2, CMTM4, CMTM8, CMTR1, CNDP2, CNIH3, CNOT2, CNP, CNR1, CNRIP1, CNTN3, CNTN4, COA5, COG3, COL14A1, COL16A1, COL1A2, COL21A1, COL25A1, COQ8A, CORO1A, CORO7, COTL1, COXFA4L3, CPA1, CPAMD8, CPAP, CPSF6, CR1L, CRABP2, CRACD, CRAMP1, CREB3L2, CREBZF, CRIP1, CRMP1, CRPPA, CRTAM, CRTAP, CRTC1, CRYBB1, CRYM, CSAD, CSAG2, CSAG3, CSDC2, CSK, CSNK1G3, CSRNP3, CST7, CTLA4, CTPS2, CTSA, CTSD, CTSL, CTSS, CTSW, CTTNBP2, CX3CR1, CXCL10, CXCL11, CXCL13, CXCL16, CXCL9, CXCR3, CXCR6, CXorf38, CYB5R1, CYBA, CYBB, CYLD, CYP2A6, CYP3A4, CYP4A11, CYP4X1, CYRIB, CYTH3, CYTH4, CYTIP, DAAM2, DACT3, DAGLB, DAPP1, DBNL, DCAF8, DCANP1, DCHS1, DCHS2, DCTN4, DCUN1D2, DCUN1D5, DDA1, DDIT4L, DDO, DDX6, DDX60, DDX60L, DEF6, DENND2D, DENND4C, DESI2, DEUP1, DGKG, DHCR24, DHDDS, DHRS1, DHRS13, DHRS7C, DHX16, DHX57, DHX58, DIDO1, DIPK1C, DIRAS1, DIXDC1, DLG3, DLG4, DLX5, DMTF1, DMXL1, DNAH1, DNAJC12, DNAJC18, DNAJC5B, DNPEP, DOCK1, DOCK2, DOCK8, DOK2, DOK5, DOP1A, DPY19L2, DPY19L4, DRAM1, DRD1, DTHD1, DTNBP1, DTX2, DTX3, DTX3L, DUOX1, DUOX2, DUSP14, DUSP3, DZIP1L, EBF1, EBF2, EBF3, EBI3, EBNA1BP2, EBPL, ECM2, EDAR, EDC4, EDEM2, EDNRA, EEF1A1, EEF2, EFCAB13, EFHC1, EFHD2, EFS, EHBP1, EHD1, EHD3, EIF2A, EIF2AK2, EIF3E, EIF3H, EIF3L, EIF4A2, EIF4B, ELN, ELOVL1, ELOVL4, EMC9, EMILIN1, EMP2, ENDOD1, ENDOU, ENO1, ENOX1, ENPP1, ENTPD2, ENTPD3, EOMES, EPB41L1, EPB41L3, EPB41L5, EPC2, EPCAM, EPCIP, EPHA7, EPOP, EPSTI1, ERMP1, ESRP1, ETV2, ETV7, EVI2B, EXOC3L4, EXOSC6, EXTL2, EXTL3, FABP4, FADD, FAM117B, FAM135A, FAM13A, FAM13C, FAM161A, FAM168B, FAM171B, FAM178B, FAM181B, FAM186B, FAM229B, FAM32A, FAM43A, FAM53A, FAM76B, FAM78A, FASLG, FATE1, FAXC, FBN3, FBXL2, FBXL22, FBXO17, FBXO21, FBXO3, FBXO38, FBXO41, FBXO6, FBXW5, FBXW8, FCAR, FCER1A, FCER1G, FCGR1A, FCGR2A, FCGR3A, FCRL3, FCRL6, FDPS, FERMT3, FGD2, FGF13, FGF2, FGL2, FIBIN, FIGNL2, FIP1L1, FKBP7, FKBPL, FLT3LG, FMNL1, FMO1, FNBP4, FNDC3A, FOSL1, FOXA1, FOXD2, FOXF1, FOXJ2, FOXO3, FOXO3B, FOXP2, FOXP3, FPGS, FPR1, FPR2, FPR3, FRK, FRRS1L, FRY, FSTL3, FUOM, FUT1, FUT2, FUT9, FXYD1, FXYD2, FYB1, FZD1, FZD3, FZD4, FZD7, GAA, GABBR1, GABPA, GABRA2, GABRG1, GABRR1, GAL3ST3, GALNT11, GALNT18, GALR2, GAP43, GARRE1, GASK1A, GATAD2B, GBP1, GBP2, GBP3, GBP4, GBP5, GBP6, GBP7, GCH1, GDAP1, GDF7, GFI1, GFRA3, GGT1, GGTLC1, GID4, GIMAP1, GIMAP2, GIMAP4, GIMAP5, GJB2, GJD3, GK, GLCE, GLI1, GLI2, GLP2R, GLT8D1, GLT8D2, GMFG, GMIP, GMNN, GNA15, GNAO1, GNB2, GNGT2, GNLY, GNPAT, GOLGA6L10, GOLGA6L9, GOLGA7B, GOLGA8B, GPALPP1, GPAM, GPC4, GPD1L, GPHN, GPIHBP1, GPKOW, GPR132, GPR141, GPR158, GPR171, GPR174, GPR18, GPR31, GPR65, GPR84, GPRASP1, GPRASP2, GPRASP3, GPX7, GRAP2, GRB2, GREM2, GRID1, GRIK3, GRIN2A, GRIN3A, GRIP2, GRM2, GRM7, GRN, GSDMD, GSG1L, GSKIP, GSTA4, GSTK1, GSTO1, GTF2H4, GTPBP2, GTSF1, GUCY1A2, GULP1, GUSB, GZMA, GZMB, GZMH, GZMK, GZMM, H3-3A, H3C4, HACD1, HACE1, HAMP, HAUS8, HAVCR2, HBS1L, HCCS, HCK, HCLS1, HCRT, HCRTR2, HCST, HDAC2, HDAC5, HEATR9, HECTD2, HECTD4, HECW2, HELZ2, HEMK2, HERC5, HERC6, HESX1, HEXA, HFE, HHIP, HIP1, HK3, HLA-A, HLA-B, HLA-C, HLA-DMA, HLA-DMB, HLA-DOB, HLA-DPA1, HLA-DPB1, HLA-DQA1, HLA-DQB1, HLA-DRA, HLA-DRB1, HLA-E, HLA-F, HLA-G, HMGN4, HNRNPA1, HNRNPA1L2, HOXA11, HOXB3, HPCA, HPCAL4, HR, HS6ST2, HSD17B13, HSF2, HSH2D, HSPA12A, HSPB6, HTR3E, IBA57, ICA1L, ICAM1, ICAM3, ICOS, ICOSLG, IDO1, IFI27, IFI30, IFI35, IFI44, IFI44L, IFI6, IFIH1, IFIT1, IFIT1B, IFIT2, IFIT3, IFIT5, IFITM1, IFNB1, IFNG, IFNL1, IFNL2, IFT80, IFT81, IFT88, IGF2, IGFLR1, IGIP, IGSF9B, IKBKE, IKZF3, IL10RA, IL11RA, IL12RB1, IL12RB2, IL15, IL15RA, IL17D, IL17RA, IL17RD, IL18BP, IL1RN, IL21R, IL23A, IL27, IL2RB, IL2RG, IL32, IL4I1, ILRUN, IMPG1, INPP5A, INSR, INSYN1, INTS3, INTS8, IRAK1, IRAK1BP1, IRAK4, IRF1, IRF2, IRF2BP2, IRF4, IRF5, IRF7, IRF9, IRS1, ISG15, ISG20, ITFG2, ITGA10, ITGA2B, ITGAD, ITGAL, ITGAV, ITGAX, ITGB1BP2, ITGB2, ITGB7, ITK, ITPR2, JAKMIP1, JAKMIP3, JAM3, JCAD, JMY, JPH3, JRK, KANK2, KANSL1L, KAT6A, KAT6B, KAT8, KATNAL1, KAZALD1, KBTBD6, KBTBD7, KCNA3, KCNAB1, KCNC1, KCNG3, KCNH8, KCNJ10, KCNMB4, KCNQ2, KCTD7, KDM2B, KDM3B, KERA, KHDC4, KIAA1143, KIAA1191, KIAA1549, KIAA1586, KIF13B, KIF17, KIF3A, KIF7, KIR2DL1, KIR2DL4, KIR3DL1, KLF10, KLF12, KLHDC7B, KLHDC8A, KLHL13, KLHL3, KLHL32, KLHL42, KLHL7, KLK13, KLRC1, KLRC2, KLRC3, KLRC4, KLRD1, KLRK1, KMO, KPNA7, KRABD5, KRIT1, KRT39, KRT8, KRT86, KTI12, KYAT1, L3MBTL3, L3MBTL4, LACTB, LAG3, LAIR1, LAIR2, LAMA1, LAMA5, LAMP3, LANCL1, LAP3, LAPTM4B, LAPTM5, LARGE1, LAX1, LCA5, LCK, LCP1, LCP2, LDB1, LDB2, LDHA, LEMD3, LGALS3BP, LGALS7B, LGALS9, LGALS9C, LGMN, LHCGR, LILRA1, LILRA3, LILRA5, LILRA6, LILRB1, LILRB2, LILRB3, LILRB4, LIMA1, LIN9, LIPA, LIPI, LMBR1L, LONRF2, LPAR3, LPAR4, LRCH2, LRFN5, LRP12, LRP4, LRP6, LRR1, LRRC25, LRRC42, LRRC49, LRRC4B, LRRC55, LRRIQ4, LRRTM1, LSAMP, LSM10, LSP1, LST1, LTA, LTB, LTBP3, LTBP4, LUC7L, LUC7L2, LUC7L3, LY6E, LY86, LYPD5, LYPLA2, LYRM7, LYSMD1, MAB21L1, MACIR, MAG, MAGEL2, MAGI1, MAGOH, MAML3, MAN2B1, MAP1A, MAP2, MAP2K3, MAP3K11, MAP3K12, MAP4K1, MAP6, MAPK10, MAPRE3, MARCO, MARF1, MATCAP1, MBD2, MBTD1, MCOLN2, MDFI, MDH1B, MDM4, MED12, MED13L, MED21, MED23, MED4, MED8, MEF2D, MEFV, MEI1, MEIS1, MELTF, MESD, METAP1D, METRNL, MEX3B, MFAP4, MFSD12, MFSD6, MGAT1, MGAT2, MGAT3, MICB, MICU3, MIIP, MIMS1, MIMS2, MIPOL1, MKLN1, MKNK1, MLC1, MLKL, MMP12, MMP2, MMP25, MOB3C, MORN4, MOSMO, MOV10, MPDZ, MPP1, MPPED1, MPPED2, MRE11, MRPL2, MRPL48, MRPS12, MRTFB, MS4A4A, MS4A6A, MSANTD2, MSL1, MSR1, MSRB3, MSTN, MT1F, MT1H, MT2A, MTARC2, MTCL2, MTERF2, MTFP1, MTHFD1L, MTMR2, MTR, MTRF1, MTSS1, MTUS1, MTUS2, MTX3, MUL1, MX1, MX2, MYCBP, MYD88, MYLK4, MYO1D, MYO1F, MYO1G, MYO5C, MYO6, MYO7A, N4BP1, NAA16, NACA, NAGK, NANOG, NANS, NAP1L1, NAT2, NAV2, NAXD, NBEA, NBPF15, NCEH1, NCF1, NCF2, NCF4, NCK2, NCKAP1L, NECAB1, NECAP2, NECTIN1, NEU1, NEURL3, NEUROG3, NFAM1, NFASC, NFATC4, NFE2L3, NFKB2, NFKBIB, NFKBIE, NGEF, NGFR, NHS, NID2, NINJ1, NIPSNAP3B, NISCH, NKG7, NKPD1, NKTR, NLGN3, NLGN4X, NLRC5, NME9, NMI, NMNAT2, NNMT, NOCT, NOD1, NOD2, NODAL, NOL4L, NOP10, NOX5, NPHP1, NPHS1, NPL, NR1H4, NR2C1, NR2F2, NRIP2, NRXN2, NRXN3, NSDHL, NSL1, NT5C1A, NT5DC2, NTMT1, NTSR1, NUB1, NUDT22, NUMA1, NVL, NYAP1, OAS1, OAS2, OAS3, OASL, OBI1, OBSCN, OGFR, OGN, OLAH, OLFM1, OLFM2, OMD, OPTN, OR51E2, OR52N2, ORC2, OSBPL10, OSBPL8, OSGEPL1, OTOF, OTUD7A, OXNAD1, OXR1, P2RX4, P2RY10, P2RY6, PABPC4L, PABPC5, PADI3, PAIP2B, PAN2, PAN3, PANX2, PAOX, PAQR5, PARP10, PARP12, PARP14, PARP9, PARVG, PATL1, PATL2, PAXBP1, PBDC1, PBRM1, PCDH18, PCDH19, PCDHA13, PCDHB10, PCDHB12, PCDHB14, PCDHB16, PCDHB4, PCDHB9, PCED1B, PCGF5, PCK1, PCK2, PCMTD1, PCSK7, PCYT1B, PCYT2, PDC, PDCD1, PDCD10, PDCD1LG2, PDE1A, PDE2A, PDE3A, PDE4A, PDE5A, PDE7B, PDE8B, PDF, PDK4, PDLIM4, PDZRN3, PEF1, PELI2, PEX1, PFKM, PFN1, PGAM1, PGAP1, PGBD2, PGK1, PGP, PHACTR2, PHC1, PHETA2, PHF11, PHIP, PHKA2, PHLDB1, PI4K2A, PI4K2B, PIBF1, PIK3AP1, PIK3C2A, PIK3CD, PIK3R5, PIK3R6, PILRA, PIM2, PIP4P2, PISD, PIWIL2, PKD1, PKD2L1, PKDCC, PKIA, PKM, PKNOX1, PKNOX2, PLA2G15, PLA2G2D, PLA2G7, PLAAT2, PLAAT4, PLAC9, PLAUR, PLCE1, PLCG1, PLD3, PLD5, PLEK, PLEKHA5, PLEKHA6, PLEKHB1, PLEKHG1, PLEKHM3, PLEKHO1, PLEKHO2, PLIN4, PLPPR5, PLS1, PLSCR1, PLXNA2, PMCH, PML, PMS1, PNISR, PNMA8A, PODXL, POGZ, POLM, PPA1, PPCS, PPFIA2, PPIE, PPIF, PPIL1, PPIL6, PPIP5K1, PPM1E, PPP1CA, PPP1R1B, PPP2R2B, PPP2R3A, PPP3CC, PRCD, PRCP, PRDM6, PRDX1, PREB, PREPL, PRF1, PRH2, PRICKLE1, PRKAA1, PRKAR2B, PRKCB, PRKCQ, PRND, PROS1, PRPF39, PRPH, PRPS1, PRR12, PRR4, PRRG4, PRRT4, PRSS35, PRSS38, PRTFDC1, PRTG, PSAP, PSD3, PSG4, PSIP1, PSMA2, PSMA3, PSMA4, PSMA5, PSMA6, PSMA7, PSMB10, PSMB2, PSMB3, PSMB8, PSMB9, PSMC2, PSMC3, PSMC4, PSMD1, PSMD14, PSMD2, PSMD7, PSME1, PSME2, PSTPIP1, PSTPIP2, PTAFR, PTCH1, PTCH2, PTCRA, PTH1R, PTPDC1, PTPN2, PTPN22, PTPN6, PTPN7, PTPRC, PTPRCAP, PTPRG, PTPRJ, PTPRS, PUM2, PURG, PVRIG, PWWP2A, PWWP3B, PYGL, PYGO1, PYHIN1, QSER1, R3HDM2, RAB20, RAB32, RAB4A, RAB5IF, RAB8A, RAD21, RAD52, RANGAP1, RARA, RASAL3, RASGRP1, RASL10B, RB1CC1, RBM20, RBM39, RBMX, RBP1, RBP2, RCBTB1, RCBTB2, RCE1, RCOR3, RCVRN, RELA, RELB, RELT, RENBP, REPS1, RFTN2, RFX3, RGL4, RGS13, RGS17, RGS5, RHBDF2, RHOBTB2, RHOG, RHOH, RIC8B, RIGI, RIPK2, RMC1, RMND5A, RNASE2, RNASE6, RND3, RNF144A, RNF146, RNF149, RNF180, RNF181, RNF19B, RNF2, RNF213, RNF38, RNF7, RNH1, RO60, ROBO2, RP1, RPL15, RPL3, RPL4, RPL6, RPL7, RPN1, RPRD2, RPS23, RPS27L, RPS6, RPS6KA1, RPS6KA4, RPS6KA6, RPS6KB2, RPUSD4, RRAD, RRP15, RRP36, RSAD2, RSPO2, RSRC2, RTKN, RTN2, RTN4RL1, RTP4, RTP5, RUBCN, RUFY4, RUNDC3A, RUNX3, RXFP1, RYK, RYR2, S100A3, S1PR4, SAMD10, SAMD3, SAMD9, SAMD9L, SAMHD1, SAMSN1, SASH3, SBNO2, SCAMP1, SCG5, SCIMP, SCML4, SCN2A, SCN2B, SCN4A, SCN4B, SCO2, SCUBE2, SDHB, SDK2, SDS, SEC16B, SEC63, SECTM1, SELENOS, SELPLG, SEMA4A, SEMA4C, SEMA4D, SEMA6A, SEMA6C, SENP6, SENP7, SERPINA1, SERPINB8, SERPINF1, SERTAD1, SERTAD4, SESTD1, SETBP1, SETD1B, SETD5, SEZ6, SF3B1, SFRP2, SFRP5, SGCD, SH2D1A, SH2D2A, SH2D5, SH3BGRL2, SH3BP1, SH3BP5, SH3TC2, SH3YL1, SHFL, SHISA2, SIGLEC1, SIGLEC10, SIGLEC11, SIGLEC14, SIGLEC16, SIGLEC5, SIGLEC7, SIGLEC8, SIGLEC9, SIRPG, SIRT1, SIRT7, SIT1, SKAP1, SKI, SLA, SLA2, SLAMF1, SLAMF6, SLAMF7, SLAMF8, SLC13A4, SLC15A3, SLC16A6, SLC17A7, SLC18A1, SLC22A4, SLC23A2, SLC25A1, SLC25A21, SLC25A22, SLC25A27, SLC25A28, SLC25A37, SLC26A2, SLC26A7, SLC27A4, SLC2A5, SLC2A6, SLC31A2, SLC35B4, SLC35D4, SLC35E2B, SLC37A1, SLC39A1, SLC43A1, SLC50A1, SLC52A3, SLC66A1, SLC66A2, SLC6A4, SLC6A9, SLC7A3, SLC9A7, SLFN12L, SLX9, SMAD5, SMARCC2, SMARCE1, SMIM11, SMIM12, SMIM43, SMIM8, SMO, SMOC2, SMTNL1, SNAPC3, SNED1, SNPH, SNX11, SNX13, SNX16, SNX18, SNX20, SNX24, SNX29, SNX32, SOBP, SOD2, SORBS1, SOSTDC1, SOWAHA, SOWAHD, SOX4, SP1, SP100, SP110, SP140, SPAG1, SPATA6, SPI1, SPIC, SPICE1, SPIN3, SPN, SPRED2, SPRR2F, SPRR2G, SPRTN, SPRY2, SPRY4, SQOR, SREK1, SRGN, SRL, SRSF6, SSBP2, SSPN, ST3GAL4, ST6GAL2, ST8SIA2, STAC3, STAG2, STAP1, STAT1, STAT2, STAT4, STK10, STK36, STK38L, STK40, STPG3, STUM, STX11, STX16, STXBP4, STXBP5L, SUCLA2, SUDS3, SULT1C4, SUMO3, SUN1, SUSD4, SVEP1, SYNGAP1, SYNGR2, SYNPO2, SYT2, SYT7, SYTL3, SYTL5, TADA2B, TAFA3, TAP1, TAP2, TAPBP, TAPBPL, TARBP1, TARP, TAS2R14, TAS2R5, TASP1, TBC1D10C, TBC1D2, TBC1D32, TBL1Y, TBX18, TBX21, TBX5, TCF4, TCFL5, TCIRG1, TCN2, TCP11L2, TDRD6, TDRD7, TEAD2, TECTA, TEDC1, TENM1, TENT5B, TESPA1, TET1, TFAP4, TFEC, TGFB2, TGFB3, TGM2, THAP2, THEMIS, THEMIS2, THRA, THSD7B, THY1, TIA1, TIAM1, TIFAB, TIGD4, TIGIT, TIMP4, TIPE2, TLCD1, TLE2, TLK1, TLNRD1, TLR1, TLR2, TLR3, TM4SF18, TMC8, TMCO6, TMED5, TMEM106A, TMEM117, TMEM140, TMEM14B, TMEM14C, TMEM150B, TMEM150C, TMEM151B, TMEM168, TMEM17, TMEM217, TMEM229B, TMEM25, TMEM260, TMEM35A, TMEM41A, TMEM50A, TMEM51, TMEM59L, TMEM62, TMEM64, TMEM67, TMEM81, TMEM8B, TMEM92, TMPRSS13, TMPRSS9, TMTC4, TMUB2, TNC, TNFAIP2, TNFRSF12A, TNFRSF14, TNFRSF18, TNFRSF19, TNFRSF1B, TNFSF10, TNFSF13B, TNFSF18, TNFSF8, TNIP1, TNIP2, TNIP3, TNKS, TNN, TNRC6A, TNRC6B, TNS2, TOE1, TOM1L2, TOMM20, TOP1MT, TOR2A, TPCN1, TPMT, TPP2, TPT1, TRA2A, TRADD, TRAF1, TRAF2, TRAF3, TRAF3IP3, TRAF4, TRAFD1, TRAPPC3, TRARG1, TRAT1, TREML4, TREX1, TRIB2, TRIL, TRIM13, TRIM14, TRIM21, TRIM22, TRIM23, TRIM31, TRIM38, TRIM47, TRIM52, TRIM69, TRIM9, TRMT10B, TRNP1, TRPC1, TRPM2, TRPV3, TSC1, TSEN2, TSGA10, TSKU, TSPAN11, TSPAN12, TSPAN13, TSPAN33, TSPYL4, TTC21B, TTC3, TTC33, TTC38, TTYH2, TUB, TUBA1C, TUBB1, TUBB6, TUBE1, TULP3, TUSC3, TUT4, TWSG1, TXNDC11, TXNDC16, TYMP, TYROBP, TYSND1, UACA, UBA6, UBA7, UBASH3A, UBD, UBE2F, UBE2L6, UBE2Z, UBE3B, UBL3, UBXN8, UCP2, UFC1, UFL1, UGGT2, UNC119B, UNC13A, UNC93B1, UPF3A, UPP1, UQCC6, UQCRFS1, USH2A, USP13, USP18, USP21, USP22, USP45, USP53, UST, UXS1, VAMP5, VAMP8, VASH2, VAV1, VGLL3, VIP, VMO1, VPS9D1, VSIG4, VSIR, VSTM2A, VSTM4, VWA3A, WARS1, WAS, WASF1, WDR17, WDR35, WDR90, WFDC1, WLS, WWTR1, XAF1, XCL1, XCL2, XCR1, XPO6, XYLT1, YIPF1, ZAP70, ZBED8, ZBED8L, ZBP1, ZBTB10, ZBTB32, ZBTB8A, ZC2HC1A, ZC3H11A, ZC3H12A, ZC3H12D, ZC3H13, ZC3H4, ZCCHC14, ZCCHC2, ZCCHC24, ZCCHC7, ZDHHC15, ZDHHC17, ZDHHC18, ZFAND1, ZFHX3, ZFP14, ZFP37, ZFP62, ZFTA, ZFYVE9, ZKSCAN7, ZMYM5, ZMYND15, ZNF10, ZNF112, ZNF16, ZNF169, ZNF175, ZNF177, ZNF182, ZNF2, ZNF221, ZNF225, ZNF227, ZNF230, ZNF248, ZNF250, ZNF251, ZNF253, ZNF264, ZNF280C, ZNF280D, ZNF286A, ZNF292, ZNF30, ZNF300, ZNF33B, ZNF34, ZNF397, ZNF423, ZNF432, ZNF443, ZNF445, ZNF471, ZNF507, ZNF512, ZNF514, ZNF519, ZNF559, ZNF566, ZNF577, ZNF587, ZNF596, ZNF605, ZNF606, ZNF608, ZNF614, ZNF615, ZNF616, ZNF627, ZNF638, ZNF652, ZNF660, ZNF662, ZNF672, ZNF683, ZNF692, ZNF70, ZNF709, ZNF737, ZNF764, ZNF776, ZNF780B, ZNF782, ZNF785, ZNF80, ZNF804A, ZNF814, ZNF83, ZNF831, ZNF836, ZNF84, ZNF860, ZNFX1, ZNRD2, ZNRF3, ZRANB3, ZSCAN2, ZSWIM5, ZYX
